Paper: PMC12684926
Gene lists read by software from the paper's tables and supplementary files (Rummagene). Names were converted to human gene symbols, whatever the organism studied; row order is not kept.

Column: main.nxml-Table_1-The_Antibody_Name
Genes (9): COX8A, CYP17A1, NDUFB3, CYP11A1, CYP19A1, STAR, SDHB, CYCS, FOXL2

Column: mmc2.xlsx-GC_DEGs-gene
Genes (1228): NT5DC2, CHGA, M6PR, SKIC8, ADGRB2, CTPS1, INTS1, PRRC2C, COX17, PRMT5, TMCO1, UMPS, NELL2, SFXN4, KCNQ1, ACTN1, ABHD11, TMTC4, PSME3, GADD45A, EPRS1, GPI, TGFBR2, MAGOHB, MIF4GD, ITGB1BP1, DKC1, PROS1, HNRNPA2B1, PPIH, SMARCA2, PFDN2, VEGFB, TFB1M, CLASRP, MBNL1, CHKA, RUVBL1, HTATIP2, RFK, TOMM5, MRPL18, FBXO9, VCL, TIMM8B, THBS1, PFDN4, CAT, RNF2, SSR1, CARHSP1, CHTF8, EEIG1, GFUS, GTPBP4, ARL4A, C1QB, CYCS, CSK, CANX, MRPL42, LDHA, SAT2, PMPCA, GSN, AMMECR1L, MAL2, JAM3, RNF19A, NUPR1, DDX23, LXN, NUTF2, PTRH2, RBM8A, ISOC2, ID1, IDH3A, SERPING1, NLK, KIN, CD247, RPL13, NXT1, GADD45B, NFYB, CYP51A1, MSL1, LPCAT1, RARRES2, STX18, HSPH1, POGLUT2, KIF11, SRSF1, CLSTN3, DHCR24, ARRDC4, TMEM97, TUBB4B, PHB1, RBMX, NASP, CES3, PPM1K, CENPC, PDIA6, UCHL1, CNOT10, PA2G4, PAQR6, HADHA, CYTH3, C1QBP, TRA2B, UBN1, SLC12A7, POLG, CNOT6, TRAF2, TRIP13, SOAT1, FBXL5, B3GNT3, POLR2H, ADPGK, HSP90AA1, DNAJC3, VTI1B, SMARCE1, BNIP3, TMSB10, HS2ST1, NOLC1, RAD21, PPA1, BCL2, PNRC1, RBM47, THOC1, NCOA4, PLA2G10, NEO1, IPO4, MED28, RARS1, SLC35B2, TTLL1, BCS1L, CKAP4, ARMH4, AP1M1, BCKDK, DECR1, CKS1B, PTN, DCN, PHKG2, APMAP, MRPL30, RTCB, DNPEP, OSER1, PSMG3, UBE2S, PLXNA1, RARRES1, SKA2, HNRNPC, AMH, MRPS21, PIN1, NDUFS3, ANAPC7, BET1, FHL1, NDUFB6, INTS8, RANBP1, PIP4K2B, HDGFL2, DOHH, GRB14, SMARCD1, MCM3, IFI27, HMGCR, ICA1, ANAPC13, CKS2, SLMAP, CCDC34, GPAT4, MRPL40, SENP3, VPS9D1, CCT3, GPCPD1, GAPDH, CNPY2, ERBIN, TINAGL1, FEN1, ACP6, PRPF38A, CDC123, NDUFB1, B4GALT4, UXS1, ALDH16A1, PPID, RAB18, TMEM59, LSM6, SLC20A1, CSTF1, C4orf46, POC1A, HSD17B7, MMP2, XPOT, TRAPPC2, EIF4A3, VLDLR, ISOC1, TBC1D7, PLEKHO1, VCF1, FUCA1, ATP5MC2, GJA1, GPX4, LSM7, THOC5, APOE, RPL7L1, DCUN1D5, RPS28, IDH2, DCP2, COQ7, MTERF3, MAP1LC3A, KLF10, PAK4, THBS3, EIPR1, POLR2K, EEFSEC, MANSC1, CBX3, HS6ST1, GTF2I, HEYL, STK25, GEMIN2, MRPS15, CAND2, HDC, GCSH, TKT, RPS12, PRPF4, SLC43A2, ARL5A, MRPL22, INHA, HSD17B1, GUSB, CBR1, CYP1B1, SMPD2, HYOU1, HTD2, ACTG1, SART3, PDIA4, TMEM259, SNX3, METTL26, NPM3, NME2, UBE2H, TOR1A, CCNB1, SNRNP40, PAN2, GTF2H1, MZT1, SF3B3, VDAC1, TXNIP, EIF3B, GRWD1, ZDHHC20, HARS1, PPP1R7, SRSF2, CFL2, RNPS1, ST13, RPL38, PRKCSH, NDUFA5, MSMO1, ENY2, HNRNPU, LSM5, MOV10, MGARP, SAMM50, TRIR, S1PR3, XPO1, RPL26L1, SHCBP1, POLE4, TZMP1, NDUFA8, CCPG1, TPX2, DUSP26, SCAP, PTCD3, NPM1, KAT5, MCM5, LTV1, NSUN2, CNIH4, AGPAT3, CPT2, VKORC1, AHCY, CASKIN2, CHERP, BANF1, RHBDF2, MRPL14, CCT4, EWSR1, CDIPT, NDE1, RIC8A, STRAP, ANP32A, CENPV, THOP1, CCN1, LSM8, PRSS23, MRPL15, PCLAF, PBX1, GATA6, SRSF6, MRPL58, CHAC1, SIRT7, ATP6V1F, TXNL4A, REXO2, AURKAIP1, TFDP1, MRPS30, EXOC2, C7, MFAP2, JAZF1, TUBGCP3, SLC35A4, AKAP7, PJA2, ING1, UBE2C, RDH14, NABP1, TUBGCP2, C1R, UBA2, RBM17, PCYT2, NECTIN2, PTPRS, CUL2, GAS6, POLR1D, LONRF3, ATP6V1E1, SREBF2, DGCR8, EFNB1, QKI, NDUFB3, CLDN11, PIK3R2, DBN1, RACGAP1, JADE3, COX8A, UTP18, MYLK, PPP1R8, MCM6, NDUFV3, NUP188, SIRAL1, PCSK1N, ERP29, NR2F1, VBP1, IGFBP7, KIF21A, ZC3H18, CARS2, BTF3, HSF1, ID2, STRBP, ACSL4, YBEY, COLGALT1, KPNB1, SFPQ, YBX3, PAOX, FH, SHMT2, MTHFD1, ARPC1A, SF3B4, EXOSC5, SSRP1, HMGB1, S100A14, FUT1, RHOG, ZNF250, PRR15, SMIM8, SUGP2, LHCGR, XTBD1, TSEN34, WRAP73, ENTR1, SSR4, OGDH, GLDN, SMC1A, ADGRL2, DYNC1H1, RNF4, ARHGAP1, PRDX4, PTRH1, RFXANK, TRAM1, MCM2, PPP1R12B, PPDPF, SMARCA4, GPRC5B, P4HTM, DBNL, MXD3, C10orf143, YIPF1, IVNS1ABP, MRPL3, ZMAT5, LSM2, PRPF31, PITHD1, PRR13, S100A1, RPN2, TCF3, TIMM44, LIMS2, FAIM, ILF3, CDK2AP1, ISG20L2, IGFBP5, GABARAPL1, PRMT1, GPT2, DYNLL1, LMAN2, BUB3, CASP6, STX7, MTREX, ALYREF, TLE4, MYEF2, PGAM1, TSPAN3, CCDC32, SMS, FLNB, PHF2, SLC39A11, HINT1, TAX1BP1, CENPA, BIRC5, SRPX, ATIC, PSMC4, SET, SDCBP, DESI2, MAN2A1, MED12, RCBTB1, P4HA2, MTCH2, SOCS1, EIF1AD, ACOT7, LSM3, ACTL6A, FKBP10, RNASE1, NUP58, ERMP1, AP2M1, POLR2I, SHISA5, MRPL43, PSMC1, PCMT1, UBAP2L, EDNRB, DIABLO, TMEM11, PGP, DUT, SRSF3, MRPL11, CLDN5, SLC16A1, HNRNPH1, NPLOC4, PLEKHA7, TFAM, DDX51, SERINC3, TAB1, RNF25, ATAT1, PSMA6, RBBP8, NUDT21, CACYBP, C12orf57, SAP18, ZW10, HSCB, ECHDC1, SLC44A1, TAGLN, HCCS, AGAP3, PRPSAP1, CBX5, FABP3, SCO1, ABHD4, HSPB1, IARS1, CDK16, IL27RA, TENT4A, FOXO1, NDFIP1, SEMA6D, EPHB4, LPIN2, UBE2I, SMARCD3, CSE1L, SRSF7, OGN, MAEA, AMZ2, WDR41, FEZ2, RAMP2, DLG5, DAZAP2, ATOX1, ZNF598, HIRA, DOCK6, POLR2D, SELENOH, TRNT1, GNL3L, YEATS4, RB1CC1, SQSTM1, UBP1, OXR1, RPL23, TRNAU1AP, ANAPC15, PDCD6IP, SEPHS1, MRPS18C, PEDS1, ACTG2, HSF2, PRKCE, UFD1, MIF, MRPL24, RRP1B, COPS6, P4HB, UGP2, TK1, NWD2, FLVCR2, PCNA, MBD1, AKR1A1, MRPL20, PTGES, BRD1, IFRD2, H2AZ1, BNIP1, ARL6IP5, MAGOH, PSMG4, GON7, ABCF2, TLE5, RPA2, GRK6, CSRP2, SLC35E1, MRPL27, RNF13, SAFB2, SNRPA1, NPC2, CRYZ, H3-3B, NUDT2, WDR18, NCAM1, PSMD2, COMMD1, RUVBL2, SFTPC, ANAPC1, CENPF, TMEM258, FOS, PGK1, GDI2, CTU2, PAPSS2, OXLD1, PLIN2, DDOST, SLC10A3, VAMP2, RNF11, TYRO3, HDAC2, PRKRA, ZRANB1, CYC1, CIB2, RBM22, DSTN, AIMP2, ECI2, CDPF1, RHOA, ACSL6, CCL14, FAM20C, CCDC124, CKAP2, H2AZ2, ERG28, DEAF1, PDGFRA, TRIM28, PLOD3, NDUFS6, MRPL55, HEBP1, PPP4C, YWHAQ, JAM2, CITED1, TP53INP1, VMA21, RPL31, AP2S1, ATF4, MED10, ARHGEF18, EIF3E, BCCIP, KIAA0319L, CSDC2, PLAT, PXYLP1, AARSD1, BAG2, WBP2, PPRC1, HEY2, HSPA5, SH3BP4, GJC1, STX6, CHTOP, CNOT9, HNRNPM, HSPA4L, STMN1, PPP5C, GUK1, ARHGEF2, SMC4, E2F4, CALD1, STAT1, POLR1C, SRSF10, MRPL57, ATP5F1B, WASL, NPTN, KCTD5, STT3A, MRPL45, REEP5, CDC37, WHR1, TMX1, ERBB2, KLHDC3, DRG1, GM2A, DNAJC7, AKIP1, STOML2, COPS4, SYNPO2, TAX1BP3, MRPS24, REXO1, MAD2L1, FTSJ1, MANF, YBX1, CALU, TSR3, MSI1, SNRPF, PSMA1, TAF1B, HEMK1, PDCD11, EMG1, RAB35, CCNI, DAB2, CAPN7, LETM1, REPIN1, NHERF1, LMNB2, EIF4ENIF1, GAR1, SNRPB, TXNRD1, PUF60, PEMT, ADGRG1, THOC6, ALDH1A2, TPT1, SMIM11, TRIM45, GPC1, EMP3, MAPK7, PDCD5, C3, ARID4B, TAF12, PCSK7, FCF1, FUBP3, KCNH2, PPAN, TTYH3, HMGB2, RPS15A, NCOA7, NTHL1, WRNIP1, SLC44A2, STRADB, ISYNA1, CKAP5, NAT10, LEPROT, ACAT1, ABHD12, COX5A, ACTA2, GMDS, CAMTA2, DPH2, SCG5, DNAJA1, UQCC4, CCNC, CZIB, USP5, DPF2, RIPOR1, NUDC, IWS1, SELENOO, CIAO2B, CAPN15, SCARB1, MPDU1, TPP2, SIX5, SFSWAP, USP1, POLR3H, ARL2BP, DPCD, RPA3, PRC1, IDI1, RHBDD2, CDCA7L, AURKB, FOXK2, CTSS, RPS2, NAA50, LUZP1, SPATS2, UCHL3, PYURF, TLE2, NDN, LAPTM4A, PRELP, CHST8, CSNK2B, EIF6, CTSL, ST3GAL3, CD9, RPTOR, NDUFAB1, DPP3, DDX39A, MTMR2, LENG9, RAN, KIFC1, BCL9, LSM4, FSTL1, EIF1, STAR, NCS1, DCTN5, CYRIB, MXRA8, DVL2, BCAS2, BTF3L4, MED8, QSOX2, MAP4K4, RNF187, SNRPD1, MRPL47, DNAJB11, KIAA1191, FASTKD4, SPARCL1, NUP93, NOL9, BOD1, TYW3, SNRPA, UHRF2, TIMM8A, HPS4, SNRPG, PIGT, SNRPB2, MAGED1, MEA1, S100A11, RDH12, MLLT1, GDPD5, TPI1, PARP1, PSAT1, SMAD3, DNAJC13, HSD17B4, UACA, SLC38A2, TNPO3, ATP5F1C, SSNA1, MBD3, CDK4, MYDGF, TSTD1, CCDC127, PWWP3B, PPIF, ODC1, COL6A1, CLN6, ABHD16A, DYNLT2B, MEST, GMPR2, RALY, RCN3, NCLN, PDGFC, ACP1, COX7A1, ATP5MK, TPRKB, HNRNPK, SNRPE, SAE1, EIF2B2, POLR2J, ENO1, C1QA, NHP2, EMC1, SUZ12, SLC25A11, TMEM237, RGS5, NME1, NUDT1, ZNF629, CTCF, CHSY1, CYP17A1, MRPS26, TMEM129, SPOCK3, NIP7, DYNLT1, ZNF75D, HMGN1, TCP1, NCBP3, PCBP1, LAMTOR1, OTUB1, CIRBP, CHD1L, SESN1, RPRD1B, CFAP410, CYP11A1, CASP2, ITM2B, EMC2, RANGAP1, UNK, ATG101, RPA1, AMHR2, CLIC1, PCF11, HERPUD1, ZFP36, JMJD6, SSPN, CDH2, DDX18, HPF1, ITIH4, GLTP, SLC41A1, DNMT1, DCBLD2, KDELR3, PLAA, LHPP, MOGS, LDHB, POLR2E, NFE2L2, ZFP30, ELOVL1, MCM4, EGR1, GXYLT1, SMIM1, CLK1, PANK3, LRRC42, LMNB1, ATP5F1A, ISLR, YWHAH, RAB23, RBM7, HADHB, UBQLN4, MSH2, RPS27L, SMC6, SLC2A8, UBE2L3, TTC23L, SPHK1, ACYP1, RNPEP, AK2, MYL3, SERF2, TFPI2, FGF12, ALAS1, FASN, MRPS25, DUS2, FMOD, UBL5, MEX3C, AHSA1, LTBP3, RAP1GDS1, TTI2, U2AF1, GNPAT, FOLR1, FAP, SMARCB1, ZNF512B, GANAB, PIK3R1, PPP2R1B, SERINC1, SMAD2, USP39, NOC2L, PARP6, MGST1, MT2A, PDCD6, TMEM39A, CPSF3, LOXL3, PTBP1, DDX39B, PSMB6, HEXB, SBDS, SEC62, CLN8, TUBA1A, GMNN, SLC25A4, QPCTL, HAUS4, MICU2, LGR4, TIMM50, DNTTIP1, CORO2B, GLRX3, CCND2, PPP2R5C, APEX1, UROS, USP12, KPNA2, STOM, P3H2, POLR3D, ZNF771, MACROD1, CTSH, MRPL13, TMEM74, B4GAT1, FZD5, NEXN, IGFBP4, DEK, RASSF2, MAD2L2, MRPL51, DCTN6, LMCD1, ASRGL1, VGLL4, TMEM205, BLVRA, PKDCC, DKK3, SF3B2, MRPS12, PAK1IP1, PSMD3, DDX42, PDLIM5, PHF5A, ATP2B4, NUDCD1, RYK, MYBL2, TSPO, TMEM50A, FKBP9, HNRNPD, SERHL2, MAN2A2, IRF2BP2, FGL2, TSN, MYL9, EDC3, COMMD5, KXD1, SMIM14, TUBB6, ECSIT, FSTL3, MGP, AS3MT, NUP153, EED, ISCU, ATXN10, USP48, GNAS, NAP1L4, RBBP7, TUBB, CMC2, PBK, SIRT5, B9D2, TPM2, CMTR1, CDKN2C, MMP23B, SLC39A6, CNN1, RBM14, GALE, PRTFDC1, REEP4, SDHB, CCNQ, FBXO7, LAMP2, ILDR2, TCEAL8, SPTBN1, MRPL38, EIF1B, PLPP3, ZC3HC1, SMIM19, FRZB, GTF3C2, LAMC1, PYCR2, PSMD8, ARF6, IGFBP2, FDPS, STRIP1, ENTPD6, AP1S1, COX6B1, GTF2E2, SAT1, LIN54, CCT5, G3BP1, CYB5A, POFUT4, HSPBP1, PLOD1, GAS2L1, NDRG2, PRDX3, SYDE1, MTOR, ATP1B1, CHCHD10, AP5Z1, PDIA5, EIF4A1, MRRF, NFYA, UBE2J2, LGALS1

Column: mmc2.xlsx-TC_DECs-gene
Genes (1460): BANP, KIF7, SLC23A2, SEPTIN7, RPS17, TMUB2, PXDN, SAE1, RIT1, FKBP8, CAT, NAPRT, NTHL1, RMND5B, TEAD3, CNPY3, SFPQ, PRXL2A, TENT4A, COL4A2, ARX, KIF5B, EIF2B2, PEMT, SRSF3, TRAF7, GPX1, MRPL3, CXCL12, SMARCD2, LDLR, RAPGEF1, PI15, PA2G4, CAMK1, WDR24, PRKAR1A, USP10, PEA15, CRYAB, TMEM39A, CDPF1, VCL, SF1, DEF8, SLC35H1, OAF, SCYL1, PRMT5, FHOD1, CCDC47, PHC1, DEAF1, MCRIP1, RARA, SAT1, RAD23A, TUBA1B, LONP1, REEP3, ARHGAP1, ADM, CCNQ, SLC22A17, CYB561A3, SF3B2, UBE2J2, ALAD, ELMO2, GTF3C1, ITIH4, SLC38A2, GADD45GIP1, CD34, PFN1, B2M, FUBP1, MCAM, NAB2, ACVR1, RBM7, GFUS, SLC20A1, ZNF207, ADGRB2, TNIP1, FLNC, SPSB2, PTK7, EXOC2, GTF2H5, DES, LGALS3BP, GDE1, GPC1, STK25, VPS28, CLEC11A, PSMB10, NMT1, NANS, CRTC2, TIMM44, ID2, VIRMA, SND1, PCOLCE, VPS39, NPNT, ACTG2, RASSF3, CCND1, CC2D1A, EMP3, SCAMP4, PPAN, RNF130, GLRX5, PPOX, HDC, RPS14, ILK, WDFY2, P4HA2, MEF2A, XPO6, SEC61B, TMEM50A, COL12A1, OPTN, NDE1, TNXB, YIPF2, SMC1A, KLF10, DESI2, PYCR2, DYM, YWHAE, NHERF2, ANP32B, OXR1, PDK4, OGN, ANPEP, TMEM106C, CTSB, POLR2I, DDX54, NPR3, WDR45B, PIP4K2B, SAMD4A, IMPDH2, ARPC3, REM1, CDR2L, PRKAG1, ACADM, ARFGAP1, KCTD10, MRPL40, RPS12, TMEM109, ERBB2, MAGOH, CRKL, YPEL3, PSMC5, MSI2, SPTSSA, NCLN, ULK3, MSL1, GAS6, COPS6, MOB4, G0S2, SEC23A, EPN1, PPFIA3, DNAJA3, CYP27A1, LMNB2, CYP11A1, SZRD1, ESS2, YTHDF1, HEYL, CD247, IVNS1ABP, NPC2, PDHA1, PPP5C, TOR1AIP2, TADA2B, ST3GAL3, CFAP410, PLOD2, PHETA2, NAA60, RNF121, DENND6B, PLIN2, PSAT1, TRAF2, SCARB1, PENK, VAMP5, HCFC1R1, LSM7, TRIM28, TSPAN18, UBE2H, RCN3, MT-ND3, SDF2, TUBG2, RABL6, HSF2, PSMB3, UBE2S, HDGFL2, LGALS1, HTT, PHKG2, SC5D, ESR1, DAB2, SLC2A8, CASC3, TINAGL1, AMH, E2F4, STOML2, CHMP1A, EDC3, PHLDB1, AIDA, MCFD2, HSPBP1, SLC12A7, SERHL2, PHF5A, PROS1, AGAP3, S1PR1, TNS2, TNFSF12, SLC39A13, FASTKD4, ANAPC15, ACTA2, HMGB1, ELAC2, BTBD2, ALDH1A2, RALGPS2, TAF7, SMPD4, ITM2A, MSMO1, CYBA, MX1, ZNF250, DUSP1, FURIN, ISOC1, MRPS12, ZC3H18, PMPCA, GFER, AP1M1, ARMH4, CDC34, GRWD1, MTMR14, DRG2, PLAAT3, HYPK, CERK, ABCF3, SRPX2, RAB31, IFT43, LSM5, AKAP8, ZYX, NFKB2, IRAG1, APOE, UQCC4, GYG1, CCN2, GRAMD2B, P3H3, PCSK7, LOXL1, C1R, PBXIP1, HTRA1, IL17D, STX6, RXRB, LPIN2, MFGE8, INTS11, KAT7, DNAJC15, LSS, MRPL38, UBTF, CD9, ALDH2, SLC25A5, MTREX, RASSF1, S100A14, HNRNPU, LSM2, UBC, FOS, SMO, SYNPO2, CSK, CTSS, DDX49, GADD45G, FAIM2, EMC1, SBDS, EPS8, IGFBP7, TMEM204, NME3, BAG1, CNP, UBTD2, POLM, NDFIP1, TMEM52, TSC22D3, SLC25A3, HTRA3, STUB1, C1QTNF1, ARFIP2, VTI1B, HSPH1, NCOA5, STAT6, STAG2, TUBB6, POFUT2, INTS3, PCYT2, CD248, LMAN2L, MLX, PCYOX1, MRGPRF, C7, TRIR, GSK3B, MGST1, PLOD1, POLR1C, TJP1, PAXBP1, WDR18, COPB2, MRPL58, FNDC3B, CRYZ, JAM2, FBXO17, LOX, RNH1, PRR13, PSAP, GATA4, PCID2, LDB1, GIT2, EXOSC1, FGFR4, CHGA, NAPA, SNF8, UNK, RRP1B, PLPP1, TEF, RBPMS, ING1, LIPA, RPA1, NUP188, NOL9, PSMD13, YIF1B, RPIA, MDH1, MED9, CACYBP, PDCD11, SH3D19, PRMT1, EDNRA, GANAB, TELO2, TMEM205, PIK3R2, TANGO2, PECAM1, GALT, GSTA4, FSTL1, TAB1, SUGP2, VASN, KPNA4, DHCR7, CTPS1, ARHGAP31, COPS3, DARS1, DBNL, NR2F1, SIAH2, MRPS24, SPRYD3, COMMD4, OSBPL5, SMIM14, RBM17, SWSAP1, PI4KB, FBXO6, CAV2, NWD2, NTMT1, DRAP1, CORO1C, TADA3, PDXDC1, CMTR1, LMCD1, PAOX, ENG, ECSIT, ITIH5, ILKAP, PTX3, MYL9, NPDC1, PAPSS2, MED25, PHF1, PRMT2IP, PEX16, TGIF2-RAB5IF, KHK, MPDZ, TK1, SYNGR2, COPE, EXT1, NAT10, PRDX3, PSMC1, AKR7A2, KCNQ1, UBE2J1, MAP1LC3A, NAGK, GPAT4, CYB5B, CRISPLD2, CCPG1, TAGLN, PLPP3, CFL2, RPN1, CLEC3B, AURKAIP1, REEP5, GPSM1, HADHB, IRF3, CARHSP1, SDHAF2, PTOV1, RPL30, ITGAV, MANF, EIF6, IDH2, SNRPD1, UNC93B1, MYH11, LIMS2, LPCAT1, LANCL2, NOL6, SIX5, OLFML3, CLU, LIN37, ACTN4, TUBGCP2, CD2BP2, MAGED1, KARS1, RPL17-C18orf32, GPX4, NAA10, ARCN1, CABIN1, SNAI2, TMEM106A, PCED1A, ARHGEF2, CCDC3, RNF25, NHP2, GJA5, MRPL52, COMTD1, EIF4A1, RBM8A, PODNL1, MSRB1, GRIN3B, NT5DC2, VLDLR, BCKDHA, MYC, PKD1, CSNK1D, FBLN1, CD164, HOMER3, COL1A2, KIT, NREP, BIN1, NOSIP, NFIX, MAPKAPK3, ISG20L2, DHRS4, TM9SF2, COASY, POLR2C, MRC2, NDUFV3, GGCX, EXO5, NET1, MRPL15, PANK3, CDH11, EHD1, ELOVL1, PKIG, PPIL2, GSDMD, DNAJC3, THAP7, MRPL41, ZNF524, HNRNPM, DHX8, IFI35, TP53INP1, NUBP2, MT-ND1, EPB41L2, SEC11C, HDAC10, THOC1, HYI, FKBP2, CPSF7, EFS, THRA, YIF1A, BNIP3L, POLR2J, VAMP8, GMDS, SOX18, NFKBIB, CSNK1G2, FDPS, MOGS, NDRG2, RTCB, PRSS23, DUS2, FCER1G, LRRC42, PTPRS, KCTD2, BPNT2, EIF3B, KLF2, FOXS1, CYP17A1, PARK7, NPLOC4, SERF2, NSMF, RGS5, THOC6, AKAP8L, NF2, DNAJC11, FKBP1A, PWWP3B, PLEKHO1, CHCHD10, GRK5, RAB11A, SMARCB1, RPS24, LDB2, A2M, FCGRT, CFDP1, XPO1, CBX5, ARPC5, TCTA, CHD8, PPM1K, UGP2, CZIB, AP1S1, TOP2B, SLC25A39, MRPS2, P3H4, SF3B4, PRKAB1, SRSF1, IFI27, PRRC2A, TMEM59, TMSB4X, RPL9, ITPK1, CUEDC1, CERS4, RFXANK, FES, PLD2, NUMA1, SLC61A1, MAOB, PDIA4, SHC1, SRPX, SERINC3, ITGB1, NR1H2, ARL2, SLC27A4, TCN2, TRIP13, KAT5, PUF60, DVL1, TTLL12, EXOC3, MAD2L2, PES1, TSC2, SOAT1, MGP, UGDH, NISCH, RPP25L, MED31, DDX39B, TAOK2, ACAT2, CTSL, GPCPD1, COLGALT1, TPT1, CAMK2G, HSD17B4, PDLIM4, PQBP1, IMP4, BIRC5, TOR3A, TMED3, USP11, GAR1, NDUFS6, EMG1, ABHD11, HMGCR, ZNF592, SEPTIN5, SMG9, RAB3GAP2, TIMM10B, FLOT1, COL4A1, AP4M1, MGRN1, RPL26L1, NELFE, TOM1, IGBP1, NELFB, LYPLA2, PALM, HOXD9, PHB1, PTPN23, NFATC4, SARAF, P4HB, BCAS2, DNMT1, CDK4, AP5Z1, ST3GAL4, EPAS1, ABHD4, BASP1, BCKDK, AGPAT2, CRISPLD1, SELENBP1, DTX3, CCN1, CAVIN1, MYO1B, CHD3, DPP9, AARSD1, NCOA4, ATP5F1D, RIN3, SAFB2, SEC61A1, MTHFD2, ANO4, CD320, GJA1, CTU2, NME1, HM13, PPID, NOLC1, PCGF2, SAP30BP, SFRP1, TBC1D13, ADGRG1, SKIC8, PTBP1, NASP, CLASRP, CARS2, IRF9, FBLIM1, HLX, VPS26C, PMEPA1, NDUFB7, AXIN1, TPM4, SMPD2, EMILIN1, UQCRC1, KLF3, CCT6A, TXNDC11, C1QB, GNB1L, LGALS8, CARM1, SRSF7, AMPD2, COL3A1, RBM10, RBM4, CITED1, CLDN11, SAFB, GNL3L, RNPEP, CAVIN2, TSEN34, GNPAT, PDIA5, IDH3G, ABL1, TSPAN3, CHKA, DCBLD2, NACA, NEXN, TMEM70, B9D2, MLLT6, DPF2, IL11RA, NID2, VPS36, POLE4, COMMD6, ITPRID2, SNRK, HDAC7, NUP93, SYDE1, KANSL2, EGR1, MCM5, EXOC1, FASTK, PRKAR2B, MT-ND4, TYRO3, FLNA, DOCK6, DGCR8, CUL2, RNF167, SLC25A28, NDUFV1, CTDNEP1, TCEA2, GAPDH, NCOA7, TOMM40, ZNF276, ITIH3, GPRASP2, TAP1, ENTPD6, RBM14, AIFM1, HDLBP, RRP36, B3GAT3, ECE1, RPS28, PTCD3, PAN2, SLC12A4, MRTO4, MYDGF, RARRES2, SFSWAP, CISD3, RBM42, MOB1A, SULF2, AMIGO3, CORO2B, LGMN, RALY, HSP90B1, NUBP1, WT1, FBXL3, ADAM10, RABGAP1, RAB11FIP5, CACFD1, HYOU1, PDIA3, IFI30, ZFPL1, CIAO2A, LGALS3, PSMG4, CLIP3, POLR3H, PPP1CB, TPM1, STAR, SESN1, HNRNPA1L3, DCTN1, IGFBP4, RIC8A, PHF23, CLDN5, PI4K2A, TIMM10, TMEM100, THOP1, TOP1, SCAMP3, AUP1, TOR1AIP1, PTN, CCDC61, TNFRSF6B, ARL6IP5, FLNB, TUSC3, NDUFA13, NFYC, RTF2, TUBA1A, TSR2, SPON2, CTDP1, SRI, HSPG2, PIP4K2A, ALYREF, PWP2, TMEM203, MBD3, TUBB4B, MYADM, LAMC1, GAS2L1, TGFBI, MCUB, CYP51A1, MTARC2, ICA1, CAVIN3, ATP6V1F, ZNF512B, DKK3, ATF6B, PIH1D1, COMMD2, TRPC4AP, PAF1, PRELID1, NDUFB9, PTBP3, SRP68, WRAP73, GPR137, RNF187, RAB11B, MT-CO2, TXNIP, NPM3, DNAJB2, CLN6, RFNG, NPC1, MYLK, PDLIM7, ARL6IP1, SLC39A7, TLE4, RIPK1, GPS2, ADCY3, C1QTNF2, UBE2L6, GPKOW, NSA2, EZR, POR, LTBP4, MGMT, VCAN, S100A6, APRT, ARL5A, THBS1, CTDSP2, ZNF771, DHX30, NME2, AAMDC, TIE1, SRSF6, NDRG1, RHBG, GLO1, CNN1, ATP5F1C, COMMD9, OAT, BRF1, CDC123, TUBB, ACTN1, ANAPC7, CYB5A, INTS1, ACTR1A, TSC1, RTN3, CNPY2, IKBKG, TRMT112, SLMAP, MARCKSL1, SEC31A, IGFBP6, NES, STAT1, SLC41A1, MRPS18A, AIMP2, GALNT2, TXNL4A, TLE2, SLC33A2, LTO1, GPS1, FARSB, NAP1L4, FERMT2, COMMD5, AKR1C3, MRPL51, HIRA, MRPS25, SART1, IDH3B, SSRP1, MED28, APOD, SHMT2, SAMM50, G3BP1, MCRS1, USE1, PAK1IP1, PPP1R12B, PRNP, GRB14, RPRM, CPED1, SGTA, LAMP2, WDR86, UQCC1, GAMT, LRRFIP2, U2AF1, KLF16, HDAC5, SLIT3, TIAL1, WASF3, TBCD, ZDHHC7, GPX3, PIAS3, DDAH2, SURF1, CALR, AKR1C8, DHCR24, RPL4, PSMD8, PSEN1, EVA1B, USP48, TP53BP2, SLC38A5, UBN1, FAP, KCNH2, ADGRD1, POLR2F, POLR3D, B3GNT3, FIBIN, FKBP10, EPHB3, TNFAIP1, NELFCD, CAPN15, CKB, SNX18, PTRH1, ID1, ZNF239, DDX39A, ANTXR1, EEIG1, POLR1E, POLR1D, HEBP1, ZFP36, TBC1D17, PCF11, ISYNA1, MAPK8IP1, OLFML2A, NOL12, TTPA, TBCA, IGFBP2, HSPB1, CXXC1, MIIP, GOLIM4, PKN2, SLC25A4, COPS5, TRIP10, TARBP2, DBN1, TCP1, PHC2, DAP, DCTD, MAU2, LUC7L, MRPL14, NCOR1, STRIP1, GM2A, FDXR, EIPR1, MINK1, MOB2, NRBP1, ERMARD, FBL, DLGAP4, DKC1, RHBDD2, TMEM214, APH1A, ZNF787, LMF1, BANF1, ZFP36L1, DVL2, MAP7D1, FSTL3, ABCF2, NCDN, GABBR1, GNL1, MRPL20, NXT1, PSMC3, MAPK7, ADD3, IFRD2, RPL36A, DCPS, SGCE, MEIS1, MRPL57, ARHGAP29, PLXDC2, CD99L2, PITHD1, ARFGAP2, IWS1, PUS1, IDI1, TMEM63A, SOD1, ATAT1, SRP72, TOMM7, PKDCC, EXOC7, LAMC3, TNFRSF1A, ANKRD13A, PRPF38A, GMPPA, SRPRB, FMC1, SMOX, MOV10, RARRES1, NQO2, NAT9, FKBP5, PGRMC2, MYH9, GATD1, BNIP1, NXF1, DPP8, SMARCA2, GRK6, UACA, CDK10, TPM2, DAPK3, FCGR3A, SEPHS1, GASK1B, PIN4, ECHS1, VEGFB, SQLE, RABEP2, RAB34, DYNC1H1, PRMT2, MAP4K4, ZMIZ1, ZCCHC24, CDC42EP4, PPRC1, RELL1, RGS2, NR4A1, LGR4, TMEM160, MRPS26, FMNL3, HRAS, BEX3, SPCS3, IGFBP5, TPRG1L, SLC4A2, PAQR6, ITGA7, PSMD3, JUP, JDP2, WDR13, ECI2, NICOL1, PPP4C, TLN1, S100A1, ZNF598, SPHK1, HEXB, HNRNPD, TBX2, SEPTIN9, SMTN, AP2S1, EIF3D, PRPF31, AMMECR1L, TYROBP, MAN2A1, CEBPD, ZFP30, THOC5, TWF2, TCF21, CHID1, RFK, MLLT1, DNAJB4, LMAN2, METTL26, SSNA1, WDR55, GTPBP4, JAK3, TIPE3, B4GALT2, EIF2B5, SSPN, CDH5, FBXL15, TSR3, HNRNPL, CCDC124, ADAMTS1, LIMS1, EEF1A1, MED24, PCIF1, ARID5B, ZNF358, QPCTL, NUPR1, ZFP2, MIB2, SELENOO, NUDC, TNFRSF12A, MEA1, C1QA, RPL7L1, SPARC, NDUFB6, PRPF40B, CCDC80, OBSL1, OMD, DHRS3, RAB10, CD151, VPS26B, CSDC2, RFTN2, COL5A2, USP7, CSE1L, SLC25A20, EIF3E, MINDY1, GNAS, DSTN, PLEKHJ1, INSIG1, FAR1, TRA2B, MCL1, NRP2, ALDOA, RBM5, SLC25A11, TSPAN4, C12orf43, MKNK2, ZW10, SNX9, SERPINE1, FDX1, KLF9, YWHAH, PTGES, PLK2, RANBP3, MT-ATP6, FBLN5, ARHGEF7, ATAD3A, CDC37, ZFAND3, POLG, PRDX2, LTBP1, RUVBL2, MRPS7, ELOVL5, POLR2E, GBF1, COQ8A, MED12, RANBP1, POLDIP2, ARHGDIB, NDUFB1, PPP6R3, FARSA, PMM1, HUWE1, SCO1, TLCD4, TRMT61A, AQP1, PDXK, SPG7, PPP2R5D, C1orf174, FRZB, DNPEP, TIMP1, PFKM, MTHFD1, CALM3, HADHA, NOTCH2, LRIG1, LONRF3, SSBP4, YBX3, HSPB6, ROMO1, BNIP3, PPIB, CCT3, SELENOM, FOXK2, FASN, CLK1, TMEM120A, MCM2, FMOD, DDX51, VDAC3, B4GALT1, HIGD2A, C10orf143, VPS51, TMEM97, UFL1, IDUA, IPO4, HLA-DRA, AKAP7, DNTTIP1, COPG1, HBQ1, PACSIN3, INHA, CD59, ATP1B1, PNKP, ITM2B, FAM193B, SCARF2, HMOX2, SLC35B2, LEMD2, RBM27, FSCN1, GADD45A, PALM2AKAP2, PIGK, CHMP6, DRG1, SNX21, FAIM, MAZ, FARS2, ADGRE5, CCL5, COPA, HSF1, FHL1, TPPP3, UBQLN4, PNRC1, RPS2, VSTM2A, FOXO1, VPS16, NOC2L, SEC61G, GPT2, ILF2, CDIPT, TSN, ARRDC4, EMC2, MLST8, UROS, RGMA, ATG101, ATOX1, INSL3, GPRC5B, PYCR1, RAC3, B4GALNT1

Column: mmc2.xlsx-OSC_DEGs-gene
Genes (685): ID1, IST1, MMP2, P4HA2, ITM2B, EHD1, SNRPD1, POLR2K, GDPD5, NASP, DHX30, TSC2, SRRM2, ATP5ME, SLC43A2, CAMTA2, GPAT4, SMPD4, SELENBP1, TSPO, TRIR, VIM, LMCD1, ARL6IP5, NUDC, MGMT, TMBIM6, PDCD4, KIT, AGAP3, HIF1A, ERG28, CTNNB1, MGST1, PKDCC, GADD45A, S100A10, POLR2E, MANF, RBM8A, CDK4, TCP1, SCYL1, DAB2, RUVBL2, TCN2, ARL2, PSMD8, PALLD, HYI, TFG, DDX6, LTBP1, MT-ND4, OAF, SLC22A17, TIAL1, COL18A1, DHX9, MMP11, MBD3, PSME1, COLGALT1, PRPF31, ZNF207, COPB1, SMG1, NR4A1, PRDX1, WAC, PSMB10, CRAT, ESD, PHF5A, RAB13, PHF1, HSD17B1, HSPA5, VCAN, ZFP36, PPP3CB, HCFC1R1, PTX3, POR, SRP68, CCT3, MRC2, TIMM8B, EFEMP2, P3H2, FADS1, P3H1, ACBD6, RALY, RBM39, POLE4, TUBB4B, CETN3, SEC61B, CCN2, SSNA1, MRPL17, PSMC1, CD9, B2M, HNRNPA2B1, CNDP2, SGTA, IFI27, ARFIP2, TLE5, PPP1R35, POLR2I, SFPQ, MRPL57, ATP5F1A, SRSF3, CDC42EP5, CTSD, UBA52, CTSA, UBL5, DDX51, SRSF10, PSMD3, COX7A2, OS9, IFI6, GUSB, UQCR10, XBP1, UQCRC1, OGN, BNIP3, SNRNP70, B3GAT3, GPX3, YWHAE, YWHAQ, RYK, ILF3, GRN, BTBD2, AXIN1, COL12A1, GM2A, COXFA4, CD82, IDH3B, ATP5F1D, TAGLN, RBP1, TINAGL1, SDHB, DCN, AUP1, CYP11A1, RPN2, SLC15A3, EWSR1, COPS6, DYNLL1, STMN1, LONP1, PNN, EVA1B, ARF6, CHKA, HSPG2, AKAP8L, PSMD2, TPM2, HYOU1, SSB, PAPOLA, ACTA2, DNASE2, SPON2, IPO4, RDX, GNB2, PTPN18, HSP90AA1, PPP6R3, PRMT5, TUBA1A, RNF181, NAT9, TNS2, TXNIP, HTRA3, EGR1, SYNCRIP, RPL17-C18orf32, TAB1, CIB1, GMPPA, STRAP, MRPS7, CCT7, EFNB1, TMEM129, EIF4A3, PTPA, RHBDD2, TMEM141, OTUB1, CSNK2B, ANXA6, CALU, NCOA4, FKBP3, ABL1, RNPS1, LUC7L, MRPL40, ALDH1A2, NUTF2, PDIA4, CISD3, CCL14, PES1, ZNF512B, EMG1, SEC61G, ATP5F1B, SURF4, RIC8A, C1S, LDHA, CHMP6, MEF2D, RPS14, POLDIP3, KANK1, FOS, PSMB1, COPG1, PPIL2, ITIH5, CEBPB, VLDLR, U2AF1, NAA60, SNRPF, CST3, NAA10, ANAPC15, PTN, NUPR1, UBTF, PLXNB2, ARCN1, CCND3, CDC34, DOCK6, TRA2B, STAR, HNRNPH1, TMA7, USP7, GSTA4, TMEM11, CTSS, NCLN, DDX54, PSAT1, RPS2, PROS1, CALM3, CDIPT, NDUFV2, CSTB, NELFE, KIAA1191, ATF6B, RHOB, RPS28, FUBP1, KDELR2, C1QC, PTBP1, NPC2, RPL13, SRPX, ENC1, TUBA1B, HMOX1, YIF1A, PRPSAP1, PAFAH1B2, EIF3G, ATP6V1G1, VAT1, AKR1C8, FRZB, GOLIM4, SYDE1, NUBP2, FTL, IFI30, TTLL3, NOL7, NFATC4, FIS1, HINT1, NPR3, MRPL12, RARRES2, SH3D19, EIF3B, RGS5, GPX1, COPB2, BZW1, CCT4, ATP6V1F, DDAH2, RPS27L, CCN1, ZCCHC24, FARP1, RAN, SLC38A10, DMAC2, CCT5, SNAI2, TOLLIP, PSMA4, OBSL1, SMARCB1, COL16A1, C1R, CASC3, SLC10A3, AEBP1, ILK, ZNF277, DPF2, NT5DC2, LIPA, DENND6B, C3, FLNA, MRPS24, SSRP1, U2AF2, NREP, ITGB5, CCND2, DDX5, MRPL20, MRPL41, RELA, IRF3, SAT1, LSM5, SMC3, PFDN5, PCBP1, PRICKLE4, NTAN1, SERPINE2, EEF1A1, LGALS3BP, STAT6, REEP5, ZNF358, TNFRSF1B, BUD31, ABHD17A, MYL9, XPO1, NOP53, MMP14, RGS2, ANO4, CD74, DES, PDIA6, POLR1D, SERHL2, PPDPF, TMSB4X, SPHK1, HTRA1, RBM17, HNRNPM, INTS11, TP53INP1, THAP7, VAMP8, FLII, ACTG2, RBM5, SF3B4, EIF6, STT3A, SRSF6, RNASE4, HDC, TYROBP, HNRNPD, GPC1, ALYREF, COASY, CYBA, ZFP36L1, EML4, NDUFA11, CYP27A1, GADD45G, FKBP10, CHTOP, GBA1, MRPS26, PPP1CC, HSF1, RAB34, CLEC3B, CZIB, RFXANK, PHB2, EIF4A2, HLA-DRA, CTSL, SULF2, UGP2, LGALS3, RBM42, EIF3F, SRSF7, MATN2, TMEM259, BGN, H1-10, ADRM1, MED25, SAP18, HNRNPL, SHISA5, MID1IP1, DNAJA1, NET1, EXOC7, HM13, HSPA8, HSPB6, AP5Z1, ELOVL1, UAP1, CSNK1G2, YWHAZ, MRPL22, FHL3, NRP1, MXRA8, FKBP9, DSTN, TUBB, CDC42EP4, IVNS1ABP, SRSF4, CSNK1D, NELFCD, MED9, EIF3E, TAPBP, PUF60, MDK, SERF2, RANBP3, RABL6, TJP1, GCLC, RAD23A, NAP1L4, SPCS3, ITIH4, NOSIP, FSCN1, G0S2, NBL1, SRSF1, LGALS1, LSM2, DLD, NRBP1, NELFB, EPAS1, NDUFB7, SNRPG, CERS2, SPON1, RNASEK, LMNA, PDCD5, CSE1L, CHID1, SSPN, A2M, MAGED1, LGMN, FKBP5, LMF2, NOLC1, PCIF1, FIBIN, ABCF3, EIF4H, ITGA5, FBXL5, PMPCA, KHK, SUMO2, NES, HDGF, EIF4A1, GLMP, C1QB, PSMD13, NDUFB5, GATA4, AMDHD2, NR5A1, CTU2, THBS1, CCDC124, SDC2, RAB11FIP5, DVL1, NPLOC4, MRTO4, DKK3, SMC1A, LETM1, ARFGAP2, CIAO2B, CSF1R, FOLR1, ZYX, ARF1, KPNB1, PARP1, LAMP2, CARS2, AKAP7, TRIM28, DDX39B, RCN3, PTPRS, VGLL4, TMED1, ROMO1, COPS3, TMX1, ARFGAP1, NHERF2, CRK, PSAP, ANGPTL4, REXO2, ATG9A, CREB3L2, BANF1, MINDY1, RER1, BCKDHA, SSR1, RSRC2, CACYBP, NISCH, TIMM50, FASTKD4, CYCS, CITED1, NICOL1, PKM, PSMD7, PCOLCE, LSM7, VPS29, RARRES1, RANBP1, JUP, GSPT1, HDAC5, EIF1B, INTS1, GNS, PIN1, SURF1, MRPL37, FSTL3, POFUT2, ITM2C, UBE2S, GTF3C1, RPS15A, INPPL1, RPRM, CYP17A1, TNFRSF1A, EZR, COX7A1, HMGB2, CXXC1, COL3A1, ARF4, PHF23, ATP1A1, COPE, FUCA2, WDR45B, MATR3, G3BP1, TBCD, ILKAP, TUBGCP2, NDUFS8, FTH1, MAP7D1, WRNIP1, MOB2, C1QBP, AGPAT2, ICMT, CTSB, AURKAIP1, KMT2E, NDRG2, ACOX1, PRNP, YWHAH, TXNDC11, PPP2CA, ALDOA, PTGES, SNRPE, ZFPL1, DNLZ, SAFB, CLDN11, HNRNPR, MAPK12, PARP6, VPS28, CHST8, IMP4, PRSS23, RASGEF1B, CTSZ, HGS, HNRNPU, S100A1, MGP, TMEM205, SLC39A13, INHA, FASTK, MAPKAPK2, DHX15, IGFBP6, APOD, C1QA, CTSH, DPM1, VMP1, PALM, RRP36, ELOB, MED12, DRG2, CALM2, COL5A1, DEAF1, DDX3X, PRMT1, ATP6V0B, COPZ1, AKT1, SAMM50, NMRAL1, EMP3, PLD3
